Paper: PMC10970996
Source: Rummagene, which extracts columns of genes from supplementary tables. Genes are given as human symbols even where the study used another organism, and not in the table's order.

Column: jpm-14-00262.nxml-Table_1-Exposure
Genes (57): ADGRE2, APOM, ARAF, BIRC2, BMP6, C11orf87, C1QTNF5, CACNA2D3, CALCB, CCL23, CD93, CD96, CYB5D2, DCP1B, DHRS9, EPHB6, ERMAP, FKBP1B, GFRAL, GLUL, GNPTG, GPC6, GSTM3, HP, HSPA5, HSPG2, ING4, JPT1, LGALS3BP, LILRA5, MICA, MICB, MMP1, MREG, MYOC, NCAN, NHLRC3, NID2, NPFF, NPTX1, PGP, PHGDH, PKLR, PSMB4, PSMB9, PTGR1, SCUBE3, SELP, SERPINF1, SH3BGRL3, SPINK6, SRXN1, SSU72, TDO2, TEX29, TMPRSS11D, VPS29
